Paper: PMC4889050
Source: Rummagene, which extracts columns of genes from supplementary tables. Genes are given as human symbols even where the study used another organism, and not in the table's order.

Column: pone.0155492.s017.xlsx-Pathways_separation-Unnamed_2; pone.0155492.s015.xlsx-Spectral_counts-Supplemental_Table_2_Proteins_present_in_at_least_6_runs; pone.0155492.s016.xlsx-qspec_results-Unnamed_8; pone.0155492.s016.xlsx-qspec_results-Unnamed_22; pone.0155492.s016.xlsx-qspec_results-Unnamed_35; and 5 more
Caption: enrichment of the WDR76 associated proteins using the DAVID tool [24] (S1 Fig and **S4 Table**)  Pathways analysis and domain analysis results.(XLSX)  Click here for additional data file
Genes (1413): KRT6C, NOC2L, BICRA, SUPT5H, DRAP1, RB1, CIRBP, RFC5, ZNF362, UBAP2L, CCT5, FERMT2, RPS27A, NPM3, PDIA4, BZW1, CCT7, BACC1, MKI67, EIF3K, MRPS31, PDCD11, PCNA, SNRPA1, MRPS26, ARPC5L, HSPA1A, LGALS3BP, MZT2A, CHD8, LRWD1, RPL6, FXR1, HMGB1, CKAP2, ANKRD28, TDP1, PPM1G, TUBA1C, TAGLN2, AP2A2, TERF2IP, NFRKB, RAD18, DDX5, ARPC5, LYAR, CEP170, KIF22, NUP214, IMPDH2, MRPS27, SEC23A, CSNK2A1, TAF9, TFIP11, CXXC1, ARRB2, CECR2, SMARCB1, AHNAK, XPO1, SF1, EIF3F, TUBGCP3, PHF8, CNOT2, EPRS1, GTF3C4, AP2B1, UBQLN2, PSMD14, SNRNP70, CRKL, YTHDC2, DYNLRB1, FLNA, TUFM, PRMT1, TNPO1, CDC42BPB, UCHL1, MDH2, SRP19, SCRIB, SUMO2, KRT10, ACTR8, MED19, UBP1, NMT1, KPNA4, EIF3M, RTRAF, VIRMA, GTF2E1, AQR, DYNC1H1, KPNA3, YWHAQ, ZMYM2, ACLY, PDCD5, WDR3, GPX1, YWHAZ, MICU2, POP1, HNRNPR, DBN1, CNBP, CBX3, COIL, UBQLN1, RO60, TBL3, AP2M1, CLASP2, IARS1, SMARCC2, GTF2E2, HUWE1, GATAD2B, RFC3, KDM1A, SNRPE, RPL23A, SUPT16H, SAFB, AP1B1, SRSF2, CSE1L, PRDX4, BRD2, DPYSL2, CTNNBL1, ORC5, EIF3L, XRCC6, EPB41L2, PBX2, RBM17, LIG3, TPI1, PRPF8, HNRNPA1, EXOC7, MED24, VPS35, STRBP, CHD1L, SNRPA, TOP3A, RAI14, EXOSC4, WDR12, TPT1, GEMIN5, CFDP1, ACTN4, NACA, DLD, KIF18B, WDR26, EEF1A1, PHC2, TSPYL1, DDX6, HIRA, CACYBP, PPP1R21, UPF3B, WAPL, TCAF1, NCAPG, ZNF428, PIN1, PGRMC1, YY1, KRT6A, PSMC3, RPRD1A, RPL27, YEATS2, NOL10, ZSWIM8, PRRC2C, RPA3, COX6B1, BAZ1B, BCLAF1, EIF2B3, RAD54L2, GIGYF2, DDX1, EIF3H, WDR11, UHRF1, FHOD1, EXOC3, PLRG1, CHD9, SNU13, DARS1, WAC, EEF1E1, PSMC4, NOP2, GATAD1, SYMPK, STAG1, EIF2B4, ACTC1, SRP68, SS18, HSD17B10, PUF60, HNRNPC, TXN, RPP30, HSPA2, EXOSC10, DYNLT3, KRT9, STRAP, PFKP, SNRPG, VPS26C, ESD, KDM6A, SHMT2, SRRM2, CDC27, ITSN2, EIF2S3, UNC119B, CDC16, TP53BP1, POLR2H, H1-10, H2BC12, RIOK1, YWHAG, BTF3L4, HSPD1, SBNO1, U2SURP, NUDT21, HIRIP3, TAF6, H2BC17, LSM3, ACTR10, PSMC1, SMN2, POLR1F, DECR1, EIF1AX, CTTN, TUBGCP2, GEMIN2, DHX16, ARF3, H4C15, CCDC97, HSP90B1, CSNK2A2, HSPH1, KPNB1, TOP1, KPNA2, TUBB2B, PARP1, CUX1, CELF2, SLX9, AFDN, TCOF1, FKBP15, USP14, SNRPF, BRD7, TRIM28, CLINT1, COPS4, RPSA, MRPS25, NUCKS1, HNRNPD, PSIP1, CIZ1, NSRP1, HNRNPM, ANP32A, DLST, HNRNPA0, DYNLT1, INO80E, HDGFL2, BAZ1A, PRDX2, HP1BP3, HNRNPAB, PRMT5, RPA2, EEF2, RPS5, MTREX, CFL1, SEC23B, G3BP2, SEC24A, RPL13, SARNP, CBX5, AP2A1, DRG1, GTF2F2, KMT2B, GATD3, SRP72, MCM3, RPLP2, FEN1, PHF12, TKT, NONO, DENR, EZR, EIF1, CD2AP, RPS13, DNAJA2, PHF6, ZNF512, NCBP1, PSMD3, ACADVL, RPL30, ZNF629, PWWP2B, PDIA6, NCAPD2, ALYREF, RPS28, CDC23, PUS1, MCM4, AAR2, EXOSC6, DHX9, MCTS1, HNRNPH3, POLR1E, SMC4, AP1M1, EEF1G, CCDC22, ACTR1A, PRRC2A, CAND1, POGZ, CPSF1, HADHB, CCDC82, ACTR2, CHD7, RFC4, ATF7IP, EBNA1BP2, SART3, ERCC6, WDR5, CCT4, EIF2S1, POLR2C, RTN4, EXOSC7, SMC1A, TASOR, PRPF40A, VIM, MYH9, KDM3B, SRSF9, PMF1-BGLAP, CHD1, SHPRH, INTS3, EEF1D, TUBA1B, CHD2, CDK2AP1, HEATR1, CDC37, INO80B, MTF2, SETD1A, ZNF148, AP3B1, SUPT6H, PATZ1, H3C13, ZBTB40, PDIA3, UTRN, SSRP1, GBF1, TPR, BRMS1L, GPKOW, ZNF638, MSH3, RBBP5, AP3D1, SLIRP, PRDM15, SCAF4, NUF2, MRPS34, BRPF3, ARK2N, CYCS, NSUN2, HDAC2, WBP4, DCTN2, INTS4, ACTL6A, PIP4K2A, RSL1D1, RPL29, DSP, PPP1R8, NUCLEOLIN, HNRNPF, WASHC2A, RIF1, ZRANB2, KMT2A, ANAPC4, LUC7L2, CAPZA2, AHCYL1, WDR75, TLN1, NOP58, ACTR6, ZNF219, SRP9, PSMB5, SERBP1, PPP2CA, MDN1, GOT2, CTCF, ARID4B, BCOR, BCAS2, SNRPD1, MAGED2, RAB1B, SETDB1, HNRNPH1, ZFC3H1, AFG2B, LRPPRC, BCCIP, TJP2, ANAPC16, DBT, CETN2, DPF1, SMARCA1, BPTF, CSTF3, NELFA, HCFC1, NXF1, UPF1, EIF4A3, PSMD6, FOXC1, HMGB3, COG1, PDCD2L, TFCP2, C1QBP, PHF2, DCAF1, CBX1, RCOR1, PES1, NPM1, TUBB4A, CCT3, ITCH, THOC5, NELFB, AATF, SIN3A, SAMD1, CCT8, SND1, RAI1, PPAN-P2RY11, HBS1L, ANAPC7, ARPC3, DDB2, ACTBL2, GLO1, VPS50, ECPAS, MED12, ADAR, HMGA1, POLR1C, PWP2, TSLIG3B, NOP10, TUBB6, ADD1, ECI1, CKB, VARS1, DNM2, RSF1, SMARCA2, P3H1, AP3M1, CENPV, RFC1, TAF4, IPO5, PHF23, MYH10, PSMA4, FHL1, DDX41, JADE3, GTF3C1, PPIH, LEO1, PTBP2, PRKAR2A, KDM1B, P4HB, CD2BP2, MTA1, ARID1B, MYBBP1A, YEATS4, CNOT12, UBTF, MED16, FUS, RRP9, MCM2, EIF3G, RANBP2, CWC27, HSPA5, LSM2, BCL7A, MTHFD1, H2BC5, NME1-NME2, EDC4, RPL4, TLE3, TIMM13, SMARCA5, GRN, MSN, PSMC2, HADHA, PHF14, COMMD3-BMI1, INTS2, CDK1, HNRNPU, ARHGEF2, SRBD1, STUB1, SNRNP40, CHD4, DCTN4, RAD21, EXOSC3, NOL8, DHX57, HMGB2, COG3, CPSF6, TRRAP, CAP1, SENP3, THOC1, PKM, EIF2B2, DPF2, DST, TUBB, ACTR5, MED14, MAP1B, RCOR3, EXOC6B, PTGES3, EEF1A2, HMGN1, GNL3, PPIA, SERPINH1, EIF5B, OGT, RPLP1, FXR2, VPS33A, RPS3A, NSD3, WDHD1, HNRNPDL, ALDOC, GTF3C2, RBM26, PTCD3, USP9X, DCTPP1, ARCN1, DR1, VEZF1, DNTTIP1, FKBP3, DAXX, NSUN5, SMC2, PRPF6, SNX2, NOLC1, MDC1, SSBP1, WDR36, PDCD6, SEC13, WDR70, SMU1, H2AC25, MRGBP, GATAD2A, TPM3, CCT2, BTF3, NBN, DDX27, LUC7L, ACTR1B, KPNA6, ZNF687, RPS14, H2AC21, SCAF8, DIDO1, RCC1, TRIOBP, RPL5, H2AZ1, CUL4B, PSMD2, ANKFY1, DDX24, DCAF7, TMPO, KIF20B, MRE11, PSMA6, HMGXB4, SCML2, ERP29, SRPK1, MRPS9, SET, PSME3, DDX21, GANAB, GATD1, API5, RRP1, RRP1B, NFIC, PPP1CC, KPNA1, POLR1G, PPT1, CYFIP2, YWHAH, PRKDC, DHX37, MED27, HNRNPA3, PRCC, KARS1, CUTA, APOBEC3C, DHX8, STAG2, POLRMT, IWS1, RANGAP1, MRTO4, CNOT9, EEF1B2, TIMM8A, XPC, SF3B6, MYL6, ANKRD17, RAE1, NAP1L4, TAF1, USP48, ACTN1, JMJD6, PSMC6, ZNF281, BABAM2, RBM39, CORO1C, INTS5, LSM4, BAG5, ERH, COPS2, WDR43, BASP1, DDX18, CSTF2, MACROH2A1, INTS7, GEMIN4, KIF4A, EIF4A2, BRD4, SAE1, RCN2, POLR2D, EP400, KRT2, SPIN1, TARDBP, SMAD3, FANCD2, ARID1A, RING1, L3MBTL3, EXOSC5, MCM5, PRP4K, ATP1A1, HSP90AA1, HK1, POLR1A, MAP1S, ACTR3, RPL3, NAT10, DDX17, NOM1, NHP2, RBM25, DNM1L, KHSRP, COPG2, HMGN5, H2AX, NOC3L, IRS4, RUVBL1, CHAF1B, ASH2L, MFAP1, CNOT1, SEC24B, PQBP1, MGMT, RRP15, CCT6A, SP3, RBBP4, ADD2, RBBP7, HNRNPH2, PLK1, G3BP1, SMARCA4, ASCC3, PDS5A, H3-3B, TRMT1L, RPS4X, DDB1, PHF5A, H2BC11, A2M, DDX3X, SMC3, ENO1, MYL12B, CHERP, KRT6B, DDX46, CWC15, RAD23B, FUBP3, CAMK2G, ALDOA, PFN1, CNOT3, HGS, PAXIP1, HNRNPA2B1, ELAVL1, CCAR1, PNKP, ZNF592, DAZAP1, RARS1, MED4, APEX1, PARP2, FARSB, EP300, LENG8, ECHS1, FTSJ3, DAW1, SMARCC1, HSPA6, SPEN, RBMX, GPI, MTOR, NUMA1, EIF4H, NRF1, CDK11B, LARP7, WASF2, HTATSF1, KLHDC4, RPL7A, GTF2A1, ARHGEF7, THOC7, PHF10, H3C4, KRR1, NOP56, KIF23, CEBPZ, PPP1R12A, RPS3, NOPCHAP1, COG2, NELFE, ELOA, PCID2, SRP54, DNAJC8, RFC2, LIG4, WRNIP1, DDX55, TXLNA, SNAPIN, TOP2B, SNRPD3, SRSF1, PCBP1, HNRNPUL2, CPSF3, CMAS, XRCC5, SPTAN1, HNRNPL, CCNL2, ANAPC1, EIF3B, SUZ12, YWHAB, MATR3, HSPA8, USP7, PDHB, XRCC1, DYNC1LI2, CCAR2, LUC7L3, BRD8, ATAD5, PPIL4, CHD3, FBXL19, SIN3B, POLD1, TCP1, CPSF7, KANSL3, DYNLL2, CHAMP1, TPX2, CAD, RDX, MCM6, CLTA, SNRPC, DDX47, ATM, KRT5, SPTBN1, KIF20A, PPP1CB, KRT18, EXOC6, HSPA9, LMNA, TCF20, KRI1, RNF20, SF3B1, RPP40, XRCC4, SUB1, CMTR1, RBBP6, SRSF11, IRF2BP1, MAPRE1, GTF2I, BYSL, GTF2F1, TRAPPC4, KMT2D, DDX39B, MED23, RTCB, EPS15L1, ZNF830, CAMK2D, RTF1, YWHAE, ZMYM4, C12orf43, EZH2, H2BC1, GNPNAT1, DCP1A, YBX3, TBL1XR1, RALGAPA1, HDAC1, SMARCE1, HEXIM1, FNBP4, CDC5L, EIF2S2, ELOC, FIP1L1, YARS1, TOP2A, CENPB, TTC33, LRRC47, PAICS, DIP2B, RBM42, EFTUD2, DNMT1, DDX23, EXOSC8, RAD50, HSPA4L, KTN1, KRT16, SF3B2, GAPDH, WRAP53, PHC1, BLM, SELENOH, SCOC, WDR76, HDGF, PRDX6, DPYSL3, SNX18, MCM7, CELF1, PSMD1, TUBB4B, NCBP3, CALR, PURB, COPS8, CNOT10, PRKCSH, NCKAP1, SRSF3, THOC6, AGTPBP1, EIF5A, EED, ZNF512B, CTBP1, CYFIP1, CNOT11, GNL1, PGK1, TOX4, IDH3A, EXOC4, ISL2, SSB, XPO5, WDR77, C11orf58, ANAPC2, SUMO1, KRT14, KNOP1, EIF6, ACTG1, RPRD2, SEC31A, SFPQ, MYO1B, CBLL1, ALDH7A1, CALM3, TRAP1, SART1, UBE2I, POLR2E, MIDEAS, KANSL2, COG8, NOP9, ARID2, VAT1, HSPA4, RBPJ, ADNP, PURA, RNF40, PAF1, NRDE2, PELO, SMARCD2, NAP1L1, EIF3A, PICALM, NOAZFP, WBP11, INO80, HELLS, POLDIP3, BOP1, RECQL, CCDC86, OGDH, RPS7, CLTC, SFMBT1, TAF2, PTBP1, RRP12, LARP1, TP53, TAF5, WIZ, RPS18, HNRNPLL, INTS1, DYNC1I2, PRPF19, ZCCHC8, TCERG1, WDR33, EIF3D, NIPBL, NVL, TJP1, RAD23A, CDC26, SF3B5, RPP14, RBM28, EXOC1, SF3B3, EIF4G1, ORC4, H1-2, RPS15, POLR2G, GTF3C5, CDC73, RECQL5, USP39, LONP1, SRCAP, ILF2, CKMT1A, NCAPG2, INTS13, SAP130, RUVBL2, NCAPH2, SKP1, DOCK7, EXOSC2, SRSF5, DDX39A, PSPC1, GMPS, BUB3, RPL7L1, LMNB1, UBE2N, PDAP1, DLG1, THOC3, STIP1, POLR2I, DDX50, MED1, RANBP1, WTAP, KCTD15, EIF5, PRR12, SRRM1, SAP30L, PPP1CA, DDX52, WDR48, CBX4, DHX38, RPLP0, TSLIG3A, EIF3C, PSMD13, AMOT, FASN, POLR2A, SYNCRIP, PRPF31, GPALPP1, DUT, ZMYM3, MED25, BZW2, XRN2, POLB, THOC2, TUBG1, SMARCAD1, SCAF11, TRIR, SEPHS1, EWSR1, U2AF1, DYNC1LI1, LDHB, FOXK2, CHTOP, RAN, CTPS1, PRPF3, WDR82, TFAM, YBX1, ZFP91, RALGAPB, SF3A3, RBM14, PRDX3, PHIP, EXOC8, EEA1, PPP2R1A, ACAA2, GGH, NCAPD3, CDKN2AIP, RACK1, MIF, TUBB2A, GSE1, KRT1, PGAM1, CPSF2, KIF11, INTS6, DCTN1, GPC4, FLII, VCL, SEC24C, DMAP1, PSAP, BRD3, MICU1, DPY30, ZMYND8, MPG, TIAL1, ANAPC5, COPE, ORC3, PSMB1, WASHC2C, SRP14, RBM34, KAT7, RNF2, SLU7, SKIC8, EIF3I, TXNDC5, TAF7, YLPM1, COPB2, DNAJC21, HNRNPK, CAPRIN1, PCBP2, MSH2, NCAPH, RPL18, IQGAP1, PIP5K1A, PA2G4, NOL9, EXOSC9, HSP90AB1, MEN1, CTNNA1, ZFR, COPB1, GCN1, GRWD1, PSMD4, RPL22, ANP32B, CSTF1, FLNB, POLE3, FUBP1, ZC3H18, PABPC4, SF3B4, EHMT1, TXNL4A, KHDRBS1, PPIB, SF3A1, HMG20A, DIMT1, DNAJA1, PRDM2, NIP7, MBD2, VCP, PDS5B, CABIN1, RIOX2, CSTF2T, MARCKS, ZC3H4, SLC4A1AP, EIF3E, MBNL1, CARS1, CDCA5, TMA16, SNRPN, RPA1, TRIP12, PPP1R10, CTR9, TNIK, ARPC4, PHGDH, VPS16, POLR3A, MACF1, NUP153, TNPO2, NPLOC4, CKAP5, EXOC5, UBA1, TAF6L, RPS20, MAX, CBX8, EIF2B5, EDC3, DDX42, RPS8, IGF2BP1, DYNLL1, COPA, PHAX, CAPZA1, MRPL12, PIN4, EIF4B, TAF10, EXOC2, KRT8, DNAJC9, POLR1H, LARS1, POLR2B, SRRT, COPG1, KRT19, MSH6, MCRS1, RPL19, HDGFL3, TIA1, CPT2, RPRD1B, HDLBP, RACGAP1, PRDX1, UTP25, AFG2A, NFYC, COA6, CAPZB, DDX20, RAVER1, DEK, SMARCD1, CSNK2B, BRIX1, PEBP1, L3MBTL2, H2AC19, PBRM1, DVL2, RBM10, POLR1B, HMGA2, TADA3, KIFC1, ATXN2L, SNX9, ABCF1, IK, THRAP3, ILF3, CREBBP, TSR1, SMCHD1, COPZ1, HNRNPUL1, TONSL, AIMP2, U2AF2, RCC2, SNRNP200, GTF3C3, BRPF1, INTS14, GIT1, DHX15, EIF4A1, RPL23, MAP4, ANP32E, SNRPD2, MTA2, EPDR1, CPVL, AIMP1, TRIM25, EYA4, PABPC1, PARN, PRPF4, BOD1L1, VAC14, GDI2, GLYR1, TBC1D10B, RRBP1, MAZ, GAR1, FANCI, COPS3, RBM27, UBQLN4, HLTF, DDX54, SLFN11, MRPS17, FBL, DKC1

Column: pone.0155492.s017.xlsx-Pathways_separation-Unnamed_7
Caption: enrichment of the WDR76 associated proteins using the DAVID tool [24] (S1 Fig and **S4 Table**)  Pathways analysis and domain analysis results.(XLSX)  Click here for additional data file
Genes (10): RPA3, RFC1, MSH2, RPA2, DDB1, XPC, MSH3, RPA1, CETN2, RAD23B

Column: pone.0155492.s016.xlsx-qspec_results_criteria_Zscore-Supplemental_Table_3_Proteins_that_have_a_z-score_greater_than_2_in_at_least_one_histone_and_WDR76_purifications; pone.0155492.s016.xlsx-qspec_results_criteria_Zscore-Unnamed_14; pone.0155492.s016.xlsx-qspec_results_criteria_Zscore-Unnamed_27; pone.0155492.s016.xlsx-qspec_results_criteria_Zscore-Unnamed_40
Caption: method for determining the proteins specifically enriched in bait protein purifications over control purifications (**S3 Table**)  Qspec results and list of top 40 proteins found in all histone and WDR76 stably expressing cell affinity purifications.(XLSX)  Click here for additional data file
Genes (159): RRP12, PBRM1, MCM7, LMNA, DDX24, LRPPRC, PHF6, RTRAF, TUBB, RPA1, PABPC4, H3C4, EP400, H3C13, UBQLN1, SSBP1, HNRNPC, HSPA1A, LIG3, EIF3E, NOP58, AP3B1, RFC1, DNAJA1, NOP56, EPB41L2, YWHAQ, H3-3B, TIMM13, COPB1, PURA, RBM10, PCNA, RPRD1B, U2SURP, RPA3, APOBEC3C, CHD7, H2AC19, DPY30, EIF4A3, CCT2, HSPA4L, YWHAB, BASP1, SYNCRIP, ORC3, CELF1, RANBP2, H2BC11, NME1-NME2, YWHAZ, DHX9, RBBP5, DDX1, HNRNPA2B1, XPC, ZMYND8, EXOC2, HSPH1, HSPA8, KRT8, HNRNPD, SPTBN1, UBA1, HNRNPA0, USP48, BRD7, EEA1, PRKDC, MYH10, MSH3, DYNC1I2, NAP1L1, H2BC5, TUBA1C, H2BC12, XPO1, TNPO2, GTF3C3, MDN1, CBX1, INTS1, TRIP12, INTS14, HLTF, CAMK2D, CETN2, UTRN, MAP1B, CPSF2, DDX52, DDB1, CBX3, DNM2, CALM3, DNAJA2, TAF1, HNRNPUL1, SPTAN1, TRRAP, HNRNPAB, WDR76, KRT19, EXOC3, DBN1, YBX1, DDB2, RPA2, XRCC6, H4C15, HNRNPA3, NCAPH, KRT18, CSE1L, VIM, PRMT1, SMC4, RTCB, TAF5, GTF3C1, FBL, MCM4, SMARCA5, CHAMP1, MACROH2A1, USP7, UBQLN4, PRKAR2A, KIF11, SMCHD1, HSP90B1, PPP2R1A, LARS1, H2AZ1, POLR1A, IARS1, BRD2, ANAPC1, RAD23B, YARS1, XRCC5, H2BC17, RANGAP1, TUBB4B, ZFR, NUMA1, PARP1, ANAPC7, PDS5A, POLDIP3, EDC4, CNOT1, ATP1A1, PRPF31, GTF3C4, HADHA, PRDX3, VARS1

Column: pone.0155492.s016.xlsx-Relative_Abundance-Supplemental_Table_3_Top_40_abundant_proteins
Genes (38): H2BC11, H3C13, H2AZ1, RRP12, SPTAN1, VIM, PRKDC, NUMA1, BRD2, NAP1L1, VARS1, PARP1, H2BC5, H2BC12, XRCC6, SPTBN1, CBX3, CETN2, RAD23B, MAP1B, H2AC19, MCM7, MACROH2A1, USP7, MCM4, XPC, H3C4, H2BC17, H4C15, DHX9, SMCHD1, H3-3B, NOP56, RPA1, GTF3C1, WDR76, DPY30, XRCC5
